Paper: PMC8160655
Source: Rummagene, which extracts columns of genes from supplementary tables. Genes are given as human symbols even where the study used another organism, and not in the table's order.

Column: vaccines-09-00533.nxml--Gene_Symbol
Caption: the pro−survival gene BCL2A1 was higher (fold change >1.3) in cc−IL-4−DCs than in la−IL-4−DCs (**Table 2**)  Comparison of representative expression of BCL2 genes in low−adherent−IL-4DCs and cluster−controlled IL-4DCsDC Preparationla−IL-4−DCsBCL2BCL2L1BCL2L2MCL1BCL2A1BAXBOKBAK1
Genes (8): MCL1 BCL2A1 BCL2 BOK BAX BAK1 BCL2L2 BCL2L1
